Paper: PMC3417313
Gene lists read by software from the paper's tables and supplementary files (Rummagene). Names were converted to human gene symbols, whatever the organism studied; row order is not kept.

Column: v1.xml-Table_I-GeneName
Genes (10): GAPDH IFNL1 IFNA2 EIF2AK2 IFNA1 MX1 IFNB1 IFIT3 HLA-A OAS1

Column: v1.xml-Table_II-Gene_Name
Genes (24): IRF7 UBD MX1 IFIT1 IFI27 CASP7 IRF1 OAS2 CD74 GBP3 LY6E PLSCR1 HERC5 PNPT1 HLA-A TLR3 HLA-G TRIM14 GBP2 SOCS1 OAS1 WARS1 EIF2AK2 STAT3
